Paper: PMC10837491
Source: Rummagene, which extracts columns of genes from supplementary tables. Genes are given as human symbols even where the study used another organism, and not in the table's order.

Column: BLOODA_ADV-2023-010960-mmc1.pdf-1-Multi-hit_WT1
Genes (19): ASXL1, BCOR, CEBPA, CSF3R, DNMT3A, FLT3, GATA2, IDH1, IDH2, JAK2, KRAS, NPM1, NRAS, PHF6, PTPN11, RUNX1, SF3B1, SRSF2, YES1

Column: BLOODA_ADV-2023-010960-mmc1.pdf-4-Unnamed_0
Genes (16): ASXL1, BCOR, CALR, CBL, CEBPA, CSF3R, DNMT3A, EZH2, FLT3, GATA2, IDH1, IDH2, JAK2, KIT, KRAS, YES1

Column: BLOODA_ADV-2023-010960-mmc1.pdf-5-MPL
Genes (12): NPM1, NRAS, PHF6, PTPN11, RUNX1, SETBP1, SF3B1, SRSF2, TET2, TP53, U2AF1, ZRSR2

Column: BLOODA_ADV-2023-010960-mmc1.pdf-7-Unnamed_0
Genes (10): ASXL1, BCOR, CALR, CBL, CEBPA, CSF3R, DNMT3A, EZH2, FLT3, YES1

Column: BLOODA_ADV-2023-010960-mmc1.pdf-8-Unnamed_0
Genes (16): GATA2, IDH1, IDH2, JAK2, KIT, KRAS, MPL, NPM1, NRAS, PHF6, PTPN11, RUNX1, SETBP1, SF3B1, SRSF2, TET2
